Source: Rummagene, which extracts columns of genes from supplementary tables. Genes are given as human symbols even where the study used another organism, and not in the table's order.

Genes (7): ITGB2, GUSB, MPST, GARS1, GALM, GLO1, PGAM1
Column: fimmu-16-1696299.nxml-Table_2-Protein

Paper: PMC12876188
